Paper: PMC7560917
Source: Rummagene, which extracts columns of genes from supplementary tables. Genes are given as human symbols even where the study used another organism, and not in the table's order.

Column: 425_2020_3482_MOESM1_ESM.docx-0-Gene_symbol
Caption: Supplementary file1 (DOCX 1300 kb)
Genes (11): A4GALT, API5, ATM, CYCS, GAPDH, LGI4, NDUFV1, PPP4R3B, RAD50, RPS18, SOD1

Column: 425_2020_3482_MOESM1_ESM.docx-3-Endpoints
Caption: Supplementary file1 (DOCX 1300 kb)
Genes (10): A4GALT, API5, ATM, CHRDL2, CYCS, LGI4, NDUFV1, PPP4R3B, RAD50, SOD1
